Gene lists read by software from the paper's tables and supplementary files (Rummagene). Names were converted to human gene symbols, whatever the organism studied; row order is not kept.

Genes (9): MAP1LC3A TXNRD1 RNF144A CXCL3 PDK2 CHMP2B TRMT1L CXCL5 SRC
Column: 12864_2026_13125_MOESM2_ESM.docx-0-Gene_name

Genes (6): UGDH AKR1C1 NT5C1A GSTT2B GGT1 PLA2G4C
Column: 12864_2026_13125_MOESM3_ESM.docx-0-Gene_name

Paper: PMC13591864
